Gene lists read by software from the paper's tables and supplementary files (Rummagene). Names were converted to human gene symbols, whatever the organism studied; row order is not kept.

Genes (10): FBL HSP90AA1 TNF SRSF1 RPS6 SNRPD1 IL1B SF3B1 SNRPF RPS27A
Column: v1.xml-Table_7-Degree

Genes (10): HDAC2 TLR4 RPS6 TNF HDAC6 RPS27A HSP90AA1 IFT88 IL1B NPM1
Column: v1.xml-Table_7-Betweenness

Genes (10): RPS27A VCP RPL5 HSP90AB1 NPM1 RPS6 ESR1 HDAC6 HSP90AA1 UBC
Column: v1.xml-Table_7-Closeness

Genes (10): SF3B2 SNRPF SNIP1 SF3B1 CWC27 BUD13 SF3A3 SNRPD1 CWC22 SNRPB2
Column: v1.xml-Table_7-MCC

Genes (12): SF3A3 SNRPB2 BUD13 SNRPF PRPF38A CWC27 SF3B1 CWC22 SNRPD1 RBMX2 SNIP1 SF3B2
Column: v1.xml-Table_8-Candidate

Paper: PMC13604422
